Paper: PMC8419360
Source: Rummagene, which extracts columns of genes from supplementary tables. Genes are given as human symbols even where the study used another organism, and not in the table's order.

Column: Table_1.XLSX-Table_S1-Unnamed_1
Caption: “GO:0062197 cellular response to chemical stress” were most significantly enriched (Figure 2D, detailed in **Supplementary Table 8**)  GO annotation analysis details  Click here for additional data file
Genes (240): TSC22D3, MUC1, FTH1, DUOX1, ATP6V1G2, RB1, HAVCR1, PRKAA1, TNFAIP3, FLT3, GABPB1, G6PD, PRKAA2, NOS2, HELLS, ACVR1B, ULK2, BECN1, NFS1, NOX3, PLIN4, HSPA5, JUN, ATP5MC3, HSD17B11, WIPI2, ISCU, BNIP3, VDAC2, ATG13, CD44, ATG3, SQSTM1, CDO1, CISD2, HIC1, ZEB1, STMN1, ZFP36, TFRC, NF2, KRAS, DDIT3, ZFP69B, TFAP2C, MTDH, VEGFA, SNX4, AKR1C3, ALOX15, SRXN1, TP53, WIPI1, CHMP5, MAPK3, NCF2, GABARAPL1, UBC, ARRDC3, ATF3, ELAVL1, TP63, ANGPTL7, ASNS, PLIN2, EGFR, RIPK1, YY1AP1, NGB, ACSL4, MAP1LC3A, ATF4, NRAS, EMC2, LPIN1, FADS2, XBP1, GLS2, SLC7A11, DRD5, SLC2A1, MAPK1, ATG16L1, ULK1, IFNG, SELENOS, DRD4, MAPK9, TGFBR1, SOCS1, TFR2, ATM, SLC2A3, CXCL2, SLC2A8, EPAS1, CBS, ALOX15B, SLC2A6, BID, PEBP1, AGPAT3, ENPP2, ATG5, SLC2A14, TLR4, IDH1, SRC, BACH1, DDIT4, SIRT1, EIF2AK4, ZNF419, ATG4D, HMGB1, ATG7, CS, HMOX1, GPX2, DUOX2, ALOX12B, HIF1A, IL6, TMBIM4, ALB, CHAC1, DUSP1, MIOX, KEAP1, CAPG, HBA1, BMAL1, PSAT1, PCK2, ACSL3, ALOX12, FANCD2, PANX1, CDKN1A, CYBB, CA9, GPX4, SCD, SLC1A5, AKR1C1, PRDX1, MTOR, HERPUD1, CEBPG, NOX5, JDP2, TUBE1, OTUB1, HSPB1, ANO6, TXNRD1, MAPK8, LURAP1L, NQO1, RGS4, RRM2, STAT3, TXNIP, ABCC1, PROM2, SESN2, ALOX5, MT3, SLC7A5, CAV1, RPL8, ALOXE3, MYB, MAFG, PIK3CA, FTMT, NFE2L2, NOX1, HSF1, NCOA4, TRIB3, PGD, OXSR1, SLC40A1, AIFM2, GABARAPL2, MT1G, DNAJB6, YWHAE, AURKA, FTL, GCH1, SP1, TF, GCLC, NOX4, CDKN2A, BAP1, SLC3A2, DPP4, SLC1A4, LAMP2, EIF2S1, LONP1, MAP3K5, CARS1, ACSF2, FBXW7, CHMP6, MAPK14, IREB2, CISD1, PRDX6, SAT1, HRAS, IL33, HILPDA, HAMP, VLDLR, SETD1B, PHKG2, LPCAT3, GPT2, NNMT, SLC38A1, FH, STEAP3, GOT1, AKR1C2, BRD4, HNF4A, SLC2A12, ACO1, PML, GDF15, SCP2, KLHL24, EGLN2, PTGS2, RELA

Column: Table_1.XLSX-Table_S1-Unnamed_3
Genes (240): SLC2A3, RELA, LURAP1L, ALOX5, DRD5, SRXN1, ACSF2, HILPDA, FANCD2, MAPK14, HSPB1, PTGS2, SLC1A4, BRD4, ATG13, DPP4, NNMT, AKR1C1, CEBPG, ALOX12, CHMP5, HMGB1, PRDX6, BNIP3, LPCAT3, FH, ACSL3, GABARAPL1, PSAT1, DRD4, ATF3, GLS2, GPT2, ATG5, CYBB, PRKAA2, SLC3A2, WIPI1, SLC1A5, HSD17B11, HSF1, ANGPTL7, NOX1, CISD2, IREB2, JUN, ARRDC3, CHAC1, TXNIP, MUC1, HIF1A, PCK2, HAMP, ALOX15B, AKR1C3, ANO6, GDF15, MAP3K5, EGLN2, CISD1, SLC2A6, CAPG, ENPP2, JDP2, NF2, PLIN2, UBC, MAP1LC3A, TMBIM4, NGB, MT1G, CA9, TP63, YWHAE, PHKG2, TRIB3, ABCC1, LAMP2, AGPAT3, EMC2, OXSR1, NFS1, DUSP1, CHMP6, BACH1, DUOX2, GABARAPL2, CD44, MAPK3, TUBE1, AKR1C2, G6PD, TXNRD1, ALOXE3, CS, MTDH, GOT1, OTUB1, ATG3, TNFAIP3, ALB, SLC2A8, GPX4, SP1, ALOX15, IFNG, TLR4, MAPK8, BECN1, EGFR, MYB, ALOX12B, DDIT4, FBXW7, NOX3, CDKN1A, PLIN4, HRAS, ULK1, LPIN1, STAT3, SNX4, LONP1, ZFP69B, KLHL24, IL6, AIFM2, SLC7A11, CDO1, SCD, BAP1, MIOX, DDIT3, KEAP1, FADS2, ATG16L1, SESN2, ATP6V1G2, MAPK9, YY1AP1, SLC2A12, NCF2, CARS1, PML, SLC7A5, PROM2, ULK2, MAFG, HELLS, TFAP2C, PANX1, ACVR1B, DNAJB6, MT3, SQSTM1, SELENOS, EIF2S1, PIK3CA, ATG4D, HMOX1, VEGFA, ATM, AURKA, HBA1, TF, SCP2, SLC2A14, TFRC, FTH1, PRKAA1, VLDLR, ASNS, ELAVL1, FLT3, HNF4A, NQO1, ATF4, PGD, CDKN2A, KRAS, IL33, MTOR, CAV1, SIRT1, NOX4, ZNF419, SLC2A1, TP53, TSC22D3, CXCL2, SETD1B, PEBP1, SOCS1, RB1, ATG7, NOX5, SRC, NOS2, HIC1, HERPUD1, GCH1, NCOA4, TAFAZZIN, EIF2AK4, FTMT, WIPI2, IDH1, FTL, STMN1, GABPB1, HSPA5, SAT1, TFR2, XBP1, ZEB1, RGS4, DUOX1, BID, RRM2, PRDX1, TGFBR1, BMAL1, RPL8, RIPK1, ATP5MC3, NFE2L2, SLC38A1, ISCU, MAPK1, GCLC, CBS, STEAP3, GPX2, ZFP36, EPAS1, VDAC2, NRAS, ACSL4, ACO1, SLC40A1

Column: Table_1.XLSX-Table_S4-Table_S4_Differentially_expressed_ferroptosis-related_genes
Genes (59): PSAT1, ALB, ZFP36, MYB, TP63, SLC1A5, AKR1C1, NOX4, AURKA, NGB, MAPK3, ZEB1, NOS2, JDP2, VLDLR, CDKN2A, AKR1C2, JUN, HELLS, ATF3, ATP6V1G2, TRIB3, MT1G, BNIP3, CDO1, HAMP, GDF15, DUOX1, PRKAA2, IL6, FANCD2, HILPDA, GABARAPL1, RRM2, TFAP2C, ALOX12, STMN1, RGS4, PLIN4, MIOX, PCK2, HBA1, NOX1, MT3, CDKN1A, ANGPTL7, ZFP69B, SLC2A12, CHAC1, TXNIP, DUSP1, AKR1C3, CAV1, HSPB1, TSC22D3, IFNG, ALOX15, ALOX15B, TFRC

Column: Table_1.XLSX-Table_S5-Unnamed_1
Genes (54): MYB, NGB, HELLS, PSAT1, GABARAPL1, DUSP1, DUOX1, JUN, TRIB3, STMN1, ZFP36, ALOX15B, TSC22D3, MT3, ATF3, AKR1C3, MAPK3, CAV1, NOX1, CDKN2A, SLC2A12, PLIN4, TFRC, ALOX12, VLDLR, RRM2, ANGPTL7, CDO1, MT1G, NOS2, PRKAA2, ATP6V1G2, TXNIP, TP63, NOX4, ZFP69B, HSPB1, SLC1A5, PCK2, CDKN1A, IFNG, ALOX15, AKR1C2, ALB, MIOX, HILPDA, AURKA, RGS4, TFAP2C, JDP2, FANCD2, IL6, ZEB1, HAMP

Column: Table_1.XLSX-Table_S6-Table_S6_PPI_relationship_details
Genes (27): JUN, FANCD2, AKR1C3, MAPK3, ATF3, ALB, HELLS, AURKA, HSPB1, AKR1C2, IFNG, CAV1, IL6, ALOX12, CDKN1A, HAMP, CDKN2A, DUSP1, JDP2, MT3, DUOX1, ATP6V1G2, TSC22D3, TFRC, PSAT1, ALOX15, NOX1

Column: Table_1.XLSX-Table_S6-Unnamed_1
Genes (35): JUN, RRM2, TFAP2C, NOS2, TRIB3, MT3, HSPB1, ZEB1, CDKN1A, CAV1, MYB, TSC22D3, IFNG, AKR1C3, PCK2, MAPK3, DUSP1, HAMP, ALOX15, IL6, CDKN2A, VLDLR, STMN1, NOX1, ALOX15B, ZFP36, SLC1A5, FANCD2, TFRC, PSAT1, MT1G, NOX4, HELLS, NGB, TP63
